Paper: PMC2669666
Gene lists read by software from the paper's tables and supplementary files (Rummagene). Names were converted to human gene symbols, whatever the organism studied; row order is not kept.

Column: v1.xml-Table_4-Symbol
Genes (6): CAPN6, DPP10, ESRRG, GRM7, HYCC1, THRB
